Gene lists read by software from the paper's tables and supplementary files (Rummagene). Names were converted to human gene symbols, whatever the organism studied; row order is not kept.

Genes (6): OXTR, PLK2, ARID1B, FMR1, LEPR, BDNF
Column: ijms-21-05904.nxml--Target
Caption: As shown in **Table 1**  The miRNAs with verified functions in ASD. In the column of Change in ASD, “↑”, “↓”, and “↕” mean up-regulation, down-regulation, and inconsistent change, respectivelyPAFAH1B1/LIS1,DYNC1I1OXTRCOL6A2, ID3BDNFGRIA3, MAP1B, KCNK2LEPRPLK2FMR1ARID1BEPS8, ADAM12, CHUK, RUNX1

Paper: PMC7460584
